Paper: PMC9266627
Gene lists read by software from the paper's tables and supplementary files (Rummagene). Names were converted to human gene symbols, whatever the organism studied; row order is not kept.

Column: ijms-23-06917.nxml--Receptor
Caption: to find direct documented evidence of receptors on specific cell types in the gut. **Table 1**  Cell-specific receptor expression in the small and large intestinesIL-1R1IL-4RαIL-6RIL-13RA1IL-13RA2IL-17RAIL-17RCCXCR2TGFR-1TGFR-2TGFR-3IFNGR1TNFR1TNFR2
Genes (10): TGFBR3 IL13RA2 TNFRSF1B TGFBR2 TNFRSF1A IL17RA TGFBR1 CXCR2 IFNGR1 IL6R
